Gene lists read by software from the paper's tables and supplementary files (Rummagene). Names were converted to human gene symbols, whatever the organism studied; row order is not kept.

Genes (6): TPM2 XBP1 MYO1B PKM KIF4A KIF17
Column: ADVS-9999-e78397-s002.docx-2-Primers

Paper: PMC13748777
